Source: Rummagene, which extracts columns of genes from supplementary tables. Genes are given as human symbols even where the study used another organism, and not in the table's order.

Genes (23): ASPM BCL11B BIRC5 BUB1 BUB1B CDC20 CENPF DLGAP5 EEF1A1 ELN EP300 EPHB6 FN1 IQGAP3 KIF14 KIF2C MYBL2 PRC1 RPL13A RPL27 RRM2 TOP2A TPX2
Column: 41366_2021_1002_MOESM21_ESM.xlsx-Primers_List-AssaySet
Caption: transcribed to cDNA (gDNA Clear cDNA Synthesis Kit (Biorad)) and gene-specific primers (Supplementary Table **7**)  Supplementary Table 7

Paper: PMC8873020
